Gene lists read by software from the paper's tables and supplementary files (Rummagene). Names were converted to human gene symbols, whatever the organism studied; row order is not kept.

Genes (12): KRAS, GLS, ACADL, PFKFB3, HK2, HKDC1, SLC1A5, GLUD1, ACADVL, PKM, PDK2, CPT1A
Column: JCMM-26-1876-s001.docx-0-Ensembl_ID
Caption: certain effects on fatty acid oxidation, glutamine metabolism and glycolysis pathway gene expression (Data **S1**)  Supplementary Material  Click here for additional data file

Genes (12): SLC1A3, GLS, ACADL, HKDC1, GLUD1, KRAS, PFKFB3, ACADVL, HK2, PDK2, SLC1A5, PKM
Column: JCMM-26-1876-s001.docx-0-Symbol
Caption: certain effects on fatty acid oxidation, glutamine metabolism and glycolysis pathway gene expression (Data **S1**)  Supplementary Material  Click here for additional data file

Paper: PMC8980907
